Paper: PMC12902361
Gene lists read by software from the paper's tables and supplementary files (Rummagene). Names were converted to human gene symbols, whatever the organism studied; row order is not kept.

Column: msag018_supplementary_data.pdf-0-Gene_Symbol
Genes (28): ATIC, ATP1B1, ATP4B, ATP6AP2, B4GALT1, BLMH, CCL20, CHMP6, EXOC8, EXOSC2, GCH1, KHDRBS1, LMOD2, NDUFA12, NELFB, NHLRC2, NKX6-2, PGD, RARRES1, RARS1, RPS3A, SKP2, SMARCB1, TST, UFL1, WNT8A, YME1L1, ZPBP2

Column: msag018_supplementary_data.pdf-1-Gene_Symbol
Genes (39): ALDH8A1, BRS3, CHMP1A, CNOT11, CTSC, DCAF13, DDX47, DNAJC25, EGR1, ELOVL2, ETF1, FRZB, GPX3, HSPA9, IL13RA1, KCNJ4, LANCL1, LEPROTL1, LRIT3, METTL14, MGP, MLNR, NDFIP1, NIPSNAP3A, NODAL, PES1, RERGL, RPA2, SETD7, SNRNP40, SSR3, STRAP, SYF2, TBC1D15, THOC3, TNMD, XK, YEATS4, ZCCHC14

Column: msag018_supplementary_data.pdf-2-BMP8A
Genes (39): ACAD8, ACP2, ALDOC, ARRDC4, BTBD17, CPO, CSTF3, CTSD, CYP27A1, DHCR24, DTX4, EIF3M, EMILIN3, FAH, GMPPB, GPD1, HOXB1, ITM2A, LMOD3, LOXL4, LRRN1, MAPKAPK2, MOGAT1, MVK, PSME3, R3HCC1, RAG1, RBM15B, RDH11, RHO, RTN4RL1, SELENOF, SRPRA, TLCD1, TMIE, TTYH1, WNT9B, XK, ZW10
